Paper: PMC3158833
Source: Rummagene, which extracts columns of genes from supplementary tables. Genes are given as human symbols even where the study used another organism, and not in the table's order.

Column: v1.xml-Table_1-mRNA
Genes (9): C3, C5, CD46, CD55, CD59, IBSP, IL6, TNFRSF11B, TNFSF11
